Source: Rummagene, which extracts columns of genes from supplementary tables. Genes are given as human symbols even where the study used another organism, and not in the table's order.

Genes (11): CCL2, CCL3, CCL4, CCL5, CSF1, CXCL1, CXCL2, GAPDH, IL6, IL9, LIF
Column: 12935_2024_3453_MOESM4_ESM.docx-0-Targeted_genes

Paper: PMC11320770
